Source: Rummagene, which extracts columns of genes from supplementary tables. Genes are given as human symbols even where the study used another organism, and not in the table's order.

Genes (12): CAMK2B, DYNC1I1, GRIA1, HPRT1, KIF5A, MAPT, MARCHF4, MYO5A, NTNG1, RPH3A, SNCA, SYP
Column: pone.0138807.s006.docx-1-Gene_Symbol
Caption: More information on materials and methods used in this work is available in **S1 Supporting Information**  Extended experimental procedures and methods for supplementary figures.(DOCX)  Click here for additional data file

Genes (19): CACNA1B, CACNA1E, CACNG4, CACNG5, CACNG7, KCNA1, KCND3, KCNE4, KCNH7, KCNIP1, KCNK10, KCNK2, KCNMA1, KCNQ3, SCN1A, SCN7A, SCN9A, TRPC4, TRPM3
Column: pone.0138807.s011.xlsx-Sheet1-Gene_name
Caption: were found to be ion-gated channels specific for neuron pre and post-synaptic excitability (see **S5 Table**)  Ion gated channel genes altered expression in FD hESC-derived neurons.The table shows the fold change of differential expression of specific genes within the group for calcium, potassium, and sodium gated channel genes between wt and FD hESC-derived PNS neurons. Only genes above 2-fold change are included in the list.(XLSX)  Click here for additional data file

Paper: PMC4593545
